Paper: PMC9404532 (part 3 of 7)
Gene lists read by software from the paper's tables and supplementary files (Rummagene). Names were converted to human gene symbols, whatever the organism studied; row order is not kept.

Column: NIHMS1788564-supplement-Supplementary_Tables_1-8.xlsx-Supp_Table_7-4-Gene_Symbol
Genes (1789): AAAS AAK1 AARS2 AASDH AATF ABCC3 ABCD3 ABCE1 ABCF1 ABCF2 ABI1 ABR ACACA ACACB ACAD9 ACAT1 ACBD3 ACIN1 ACLY ACO2 ACSL4 ACTA1 ACTB ACTL6A ACTN1 ACTR2 ADAR ADNP ADNP2 ADSL AFF4 AFG2B AFG3L2 AHCTF1 AHDC1 AHNAK AHR AIMP2 AIP AK2 AKAP1 AKAP17A AKAP8 AKAP8L AKAP9 AKNA ALDH18A1 ALDH3A2 ALMS1 ALYREF ANAPC1 ANAPC4 ANAPC5 ANKRD11 ANKRD17 ANLN ANP32E ANXA6 AP2A1 AP2S1 AP3D1 AP3M2 API5 APOBR AQR ARCN1 ARFGAP1 ARFGAP2 ARFGEF1 ARGLU1 ARHGAP11A ARHGAP4 ARHGEF1 ARHGEF18 ARHGEF6 ARID1A ARID1B ARID2 ARID3A ARID3B ARID4B ARID5B ARL6IP4 ARNT ARPC2 ASCC3 ASH2L ASPSCR1 ASXL2 ATAD2 ATAD2B ATAD5 ATF1 ATF7 ATF7IP ATG2B ATM ATN1 ATP13A1 ATP1A1 ATP2A2 ATP5F1A ATP5F1B ATP5PB ATP5PD ATP5PO ATR ATRX ATXN1 ATXN2L AVEN BAG1 BAG2 BAHCC1 BAP1 BAZ1A BAZ1B BAZ2A BAZ2B BBX BCCIP BCL11A BCL7C BCL9L BCLAF1 BCOR BEND3 BIRC6 BLM BMS1 BOD1L1 BOP1 BPTF BRAP BRCA1 BRCA2 BRD2 BRD3 BRD4 BRD7 BRD9 BRIP1 BRIX1 BTAF1 BTK BUB3 BUD13 BUD31 C11orf58 C1orf35 C1orf52 C9orf78 CAAP1 CABIN1 CACTIN CACUL1 CACYBP CAD CALR CANX CAPZA1 CAPZB CARD9 CASD1 CBFA2T3 CBFB CBLL1 CBX4 CBX8 CCAR1 CCDC174 CCDC22 CCDC43 CCDC70 CCDC77 CCDC93 CCDC97 CCNK CCNL2 CCNT1 CCNT2 CCT2 CCT3 CCT5 CCT6A CCT8 CD2AP CD2BP2 CDC16 CDC23 CDC37 CDC40 CDC5L CDC73 CDCA2 CDCA8 CDK1 CDK12 CDK13 CDK2 CDK2AP1 CDK5RAP2 CDK6 CDK7 CDK8 CDKAL1 CDKN2AIP CDYL CEBPA CEBPD CEBPE CEBPG CEBPZ CENPT CENPV CEP152 CEP170 CEP192 CEP350 CEP43 CEP63 CEP85 CEPT1 CFDP1 CFL1 CHAF1A CHAMP1 CHD1 CHD1L CHD3 CHD4 CHD6 CHD7 CHD8 CHD9 CHERP CHMP4B CHMP5 CIAPIN1 CIC CIMIP2C CIZ1 CKAP5 CLINT1 CLK3 CLTC CNOT1 CNOT10 CNOT2 CNTRL CNTROB COG3 COIL COMMD8 COMMD9 COPA COPB1 COPB2 COPG1 COPG2 COPS4 COPZ1 CORO1A CORO1B CORO1C CORO7 CPNE8 CPSF1 CPSF2 CPSF3 CPSF4 CPSF6 CPSF7 CREB1 CREBBP CRK CRKL CRNKL1 CSDE1 CSE1L CSRP1 CSTF2 CSTF2T CSTF3 CSTPP1 CTBP1 CTBP2 CTCF CTDP1 CTPS1 CTR9 CUL4A CUL4B CUX1 CWC15 CWC22 CWC27 CWF19L1 CWF19L2 CXXC1 CYB5A CYB5B CYLD DAXX DAZAP1 DBN1 DBNL DCAF13 DCAF7 DCP1A DCP1B DCTN1 DCTN2 DCXR DDB1 DDHD1 DDX1 DDX10 DDX17 DDX18 DDX20 DDX21 DDX23 DDX24 DDX31 DDX39A DDX39B DDX3X DDX3Y DDX41 DDX42 DDX46 DDX49 DDX5 DDX50 DDX52 DDX6 DEAF1 DEK DENND3 DENND4A DENND4C DGCR8 DGKZ DHX15 DHX16 DHX29 DHX30 DHX36 DHX37 DHX38 DHX8 DHX9 DIAPH3 DICER1 DIDO1 DIP2A DIP2B DIS3 DKC1 DKK3 DLG1 DMAP1 DNAJA1 DNAJA2 DNAJB1 DNAJC13 DNAJC17 DNAJC8 DNAJC9 DNM2 DNMT1 DNTTIP1 DNTTIP2 DOCK10 DOCK2 DOCK8 DOP1B DOT1L DPF2 DPY30 DR1 DRG1 DROSHA DSN1 DVL1 DVL2 DVL3 DYNC1H1 DYNC1I2 DYNC1LI1 DYNLL1 DZIP1L E2F6 ECD ECPAS EDC4 EDF1 EEF1A1 EEF1B2 EEF1D EEF1G EEF2 EFR3A EFTUD2 EHD1 EHMT1 EHMT2 EIF2A EIF2S3 EIF3A EIF3CL EIF3D EIF3E EIF3F EIF3G EIF3H EIF3L EIF3M EIF4A1 EIF4A3 EIF4B EIF4ENIF1 EIF4G1 EIF4G2 EIF4G3 EIF4H EIF5 EIF5A EIF5B ELAC2 ELAVL1 ELF1 ELF2 ELF4 ELMO1 ELP3 ELP4 EMD EMG1 ENO1 ENPP7 EP300 EP400 EPB41 EPB41L3 EPC1 EPC2 EPRS1 EPS15L1 ERC1 ERC2 ERCC2 ERCC5 ERH ERICH1 ESF1 ESRRA ESYT1 ESYT2 ETF1 ETFA ETV6 EWSR1 EXOC3 EXOC4 EXOC5 EXOSC10 EYA3 EZR FAF2 FAM193A FAM32A FAM50A FAM76B FAM91A1 FANCI FARSA FARSB FASN FASTKD5 FBL FBRS FBRSL1 FBXO38 FDX2 FDXR FEN1 FES FGD5 FHOD1 FIGNL1 FIP1L1 FIRRM FKBP15 FKBP3 FKBP8 FLI1 FLNA FLNB FLNC FLOT2 FNBP4 FOSL2 FOXJ3 FOXK1 FOXK2 FOXP1 FOXP4 FRG1 FRY FTSJ3 FUBP1 FUBP3 FUS FXR1 G3BP1 GABPA GAK GAPDH GAPVD1 GATAD2A GATAD2B GEMIN4 GEMIN5 GFI1 GIGYF1 GIGYF2 GIT2 GLE1 GLUD1 GLYR1 GMEB2 GMIP GMPS GNL2 GNL3 GNL3L GOLGA2 GOLGA3 GOLGA5 GOLGB1 GON4L GORASP2 GPATCH1 GPATCH4 GPATCH8 GPKOW GPN1 GPS2 GRB2 GRIPAP1 GSE1 GTF2A1 GTF2B GTF2E1 GTF2E2 GTF2F1 GTF2F2 GTF2H1 GTF2I GTF3C1 GTF3C2 GTF3C3 GTF3C4 GTF3C5 GTPBP4 GTSE1 H1-2 H1-4 H1-5 H2AC20 H2AZ2 H2BC18 H2BC21 HADHA HAP1 HAT1 HAUS2 HAUS4 HAUS6 HAUS8 HCFC1 HCFC2 HCLS1 HDAC1 HDAC2 HDAC3 HDAC4 HDAC5 HDAC9 HDGF HDLBP HEATR1 HECTD4 HELLS HELZ HERC4 HEXIM1 HGS HHEX HIP1 HIRA HIRIP3 HIVEP1 HIVEP3 HLA-A HLCS HLTF HMG20A HMG20B HMGA1 HMGB1 HMGB2 HMGXB4 HMX3 HNRNPA0 HNRNPA1 HNRNPA2B1 HNRNPA3 HNRNPAB HNRNPC HNRNPD HNRNPF HNRNPH1 HNRNPH3 HNRNPK HNRNPL HNRNPM HNRNPR HNRNPU HNRNPUL1 HOMEZ HOXA10 HOXA9 HP1BP3 HSD17B10 HSD17B4 HSF1 HSP90AA1 HSP90AB1 HSP90B1 HSPA8 HSPA9 HSPD1 HSPH1 HTATSF1 HUWE1 IARS2 IBA57 IDH2 IFI16 IFT20 IFT46 IFT74 IGF2BP1 IGF2BP2 IGF2R IK IKBKB IKZF1 ILF3 ILKAP INCENP ING3 INO80 INO80D INPP5D INPPL1 INTS1 INTS10 INTS12 INTS15 INTS3 INTS4 INTS6 INTS9 IRAG2 IRAK3 IRF2 IRF2BP1 IRF2BP2 IRF8 ITGB2 ITPRID2 IWS1 JMJD1C JUNB JUND KANSL1 KANSL3 KAT8 KCNH1 KDM1A KDM1B KDM2A KDM2B KDM3A KDM3B KDM4B KDM5B KDM5C KDM6A KDM6B KEAP1 KHDRBS1 KHSRP KIAA0753 KIAA0930 KIAA1958 KIF11 KIF18B KIF20B KIF22 KIF23 KIF2C KIF4A KIFC1 KNTC1 KPNA4 KPNB1 KRABD3 KRI1 KRT1 KRT10 KRT2 KRT78 KRT9 KTN1 L3MBTL2 L3MBTL3 LAMTOR1 LARP1 LARP7 LARS1 LAS1L LASP1 LBR LCOR LCORL LCP1 LDB1 LDHA LEMD3 LENG8 LEO1 LGALS1 LIG1 LIG3 LIMD1 LIN54 LIN9 LMNA LMNB1 LMO7 LONP1 LPXN LRIF1 LRPPRC LRRC59 LSG1 LSM14A LUC7L2 LUC7L3 LUZP1 LYAR LYPLA2 LYST MACF1 MACROH2A1 MAD1L1 MAEA MAFG MAGOH MAK16 MAML1 MAP7D3 MAPRE2 MASTL MATR3 MAVS MAX MBD1 MBD2 MBD3 MBD4 MBNL1 MBOAT7 MBTD1 MCCC1 MCCC2 MCM2 MCM3 MCM3AP MCM4 MCM5 MCM6 MCM7 MDC1 MDH2 MDN1 MECP2 MED1 MED12 MED13L MED14 MED15 MED19 MED23 MED24 MED26 MED27 MED4 MED8 MEF2A MEF2C MEF2D MEFV MEIS1 MEPCE METTL14 METTL3 MFAP1 MGA MIA3 MIDEAS MIS12 MIS18BP1 MKI67 MLH1 MLLT1 MLLT10 MLLT6 MMS22L MNAT1 MNT MOB3A MORC2 MORC3 MPG MPHOSPH10 MPHOSPH8 MRTFA MRTFB MSANTD2 MSH2 MSH3 MSH6 MSL1 MSL2 MSN MT-CO2 MTA1 MTA2 MTBP MTCH2 MTDH MTHFD1 MTHFD1L MTREX MUC19 MVP MYB MYBBP1A MYBL2 MYCBP2 MYH9 MYL6 MYO18A MYO1F MYO1G MYO9B MYSM1 N4BP1 NACA NACC1 NAIP NAP1L1 NAP1L4 NASP NAT10 NBAS NBN NCAPD2 NCAPD3 NCAPG NCAPG2 NCAPH NCBP2 NCK1 NCKAP5L NCOA1 NCOA2 NCOA3 NCOA5 NCOA6 NCOR1 NCOR2 NDE1 NDUFA10 NDUFA8 NEDD1 NEK9 NFATC1 NFATC2IP NFATC3 NFIC NFIL3 NFIX NFRKB NGDN NIPBL NKRF NKTR NLRP3 NMT1 NOC3L NOC4L NOL10 NOL11 NOL6 NOL8 NOL9 NOLC1 NONO NOP14 NOP2 NOP56 NOP58 NOPCHAP1 NOSIP NPAT NPLOC4 NPM1 NPM3 NR2C1 NR2C2 NR3C1 NRBF2 NRIP1 NSD1 NSRP1 NSUN2 NUCKS1 NUCLEOLIN NUDC NUDCD1 NUDT16L1 NUDT21 NUFIP2 NUMA1 NUP107 NUP133 NUP153 NUP155 NUP160 NUP205 NUP214 NUP37 NUP50 NUP62 NUP88 NUP93 NUP98 NVL NXF1 NXF3 OBI1 OCIAD1 OFD1 OGDH OGT ONECUT2 ORC2 ORC3 OSBPL1A OXNAD1 PA2G4 PABPC1 PABPN1 PACSIN2 PAF1 PALB2 PAN3 PAPOLA PARN PARP1 PARVG PATL1 PAXIP1 PBRM1 PBX1 PBX2 PBX3 PC PCBP1 PCBP2 PCCA PCCB PCF11 PCIF1 PCM1 PCMT1 PCNP PCNT PCYT1A PDAP1 PDCD11 PDCD4 PDE12 PDIA3 PDIA6 PDLIM1 PDLIM7 PDS5A PDS5B PDZD8 PELP1 PES1 PEX14 PEX16 PFAS PFKL PGRMC2 PHAX PHB2 PHC3 PHF10 PHF12 PHF14 PHF2 PHF20L1 PHF21A PHF23 PHF3 PHF6 PHF8 PHIP PHRF1 PI4KA PIAS1 PIAS2 PIAS4 PIH1D1 PIK3AP1 PIK3CG PIK3R4 PIKFYVE PINX1 PKM PLAGL2 PLEC PLIN3 PLRG1 PML PMS1 PNISR PNN POGK POGZ POLA1 POLA2 POLD1 POLD3 POLDIP3 POLH POLK POLR1A POLR2A POLR2B POLR3A POM121 POM121C POU2F1 POU2F2 PPA2 PPHLN1 PPIL2 PPIL4 PPIP5K2 PPM1G PPOX PPP1CA PPP1R10 PPP1R12A PPP1R18 PPP2R2A PPWD1 PQBP1 PRCC PRDM15 PRDM2 PRDX3 PREB PREX1 PRIM1 PRIM2 PRKAR2A PRKCD PRKDC PRMT2IP PRP4K PRPF18 PRPF19 PRPF3 PRPF31 PRPF4 PRPF40A PRPF6 PRPF8 PRR12 PRRC2A PRRC2C PRSS1 PRSS3 PSIP1 PSMC1 PSMD1 PSMD12 PSMD2 PSMD4 PSMD8 PSME2 PSME3 PSME3IP1 PSPC1 PTBP1 PTK2B PTPN1 PTPN11 PTPN12 PTPN2 PTPN23 PTPN6 PUF60 PUS1 PUS7 PYCR1 PYGL QKI QRICH1 QSER1 RAB10 RAB11FIP1 RAB33A RAB3GAP2 RAB44 RAD21 RAD50 RAD54B RAD54L2 RAI1 RALY RALYL RAN RANBP2 RANBP3 RANBP9 RANGAP1 RARS1 RASAL3 RASSF5 RAVER1 RB1 RBBP4 RBBP6 RBBP7 RBM10 RBM12 RBM15 RBM15B RBM17 RBM19 RBM22 RBM25 RBM26 RBM27 RBM33 RBM39 RBM4 RBM41 RBM5 RBM6 RBMX RBMX2 RBPJ RCC1 RCC2 RCL1 RCOR1 RCOR3 RECQL REPIN1 REPS1 RESF1 RFC1 RFC4 RFX1 RFX5 RFXAP RHEB RHOT2 RIC8A RIF1 RING1 RIPK2 RLF RMI1 RNASEH2A RNASEH2B RNF113A RNF169 RNF2 RNF20 RNF213 RNF214 RNF40 RNGTT RNMT RNPC3 RNPS1 RP9 RPA1 RPAP1 RPAP3 RPL10 RPL11 RPL12 RPL13 RPL14 RPL15 RPL17 RPL18 RPL18A RPL19 RPL21 RPL22 RPL23 RPL23A RPL24 RPL27A RPL29 RPL3 RPL34 RPL38 RPL4 RPL5 RPL6 RPL7A RPL8 RPL9 RPLP0 RPLP2 RPN1 RPN2 RPRD2 RPS10 RPS11 RPS12 RPS14 RPS15A RPS16 RPS2 RPS20 RPS21 RPS23 RPS25 RPS27L RPS28 RPS3 RPS3A RPS4X RPS6 RPS6KA1 RPS7 RPS8 RPS9 RPSA RPTOR RRBP1 RREB1 RRP12 RRP15 RSBN1 RSBN1L RSF1 RSL1D1 RSRC2 RTEL1 RTF1 RTF2 RTN4 RUFY1 RUNX1 RUNX2 RUVBL1 RUVBL2 RXRA SACS SAFB SAFB2 SAMD1 SAMD9 SAMHD1 SAP130 SAP30BP SARNP SART1 SART3 SATB1 SATB2 SBNO1 SCAF1 SCAF11 SCAF4 SCAF8 SCFD2 SCML2 SCRIB SCYL2 SDAD1 SDCBP SDE2 SDHA SDHB SEC16A SEC24B SEC24C SEH1L SENP1 SENP6 SEPTIN7 SEPTIN9 SERBP1 SET SETD1A SETD1B SETD2 SETD5 SETDB1 SETX SF1 SF3A1 SF3A2 SF3A3 SF3B1 SF3B2 SF3B3 SF3B4 SFPQ SFSWAP SH2B2 SH3KBP1 SHMT2 SIN3A SIN3B SKA3 SKI SKIL SLAIN2 SLC25A3 SLC25A5 SLC25A6 SLC30A6 SLC3A2 SLC4A1AP SLC75A1 SLK SLMAP SLTM SLU7 SLX4IP SLX9 SMARCA2 SMARCA4 SMARCA5 SMARCAD1 SMARCAL1 SMARCB1 SMARCC1 SMARCC2 SMARCD1 SMARCD2 SMARCE1 SMC1A SMC2 SMC3 SMC4 SMC5 SMCHD1 SMG7 SMG9 SMNDC1 SMPD4 SNAP23 SNAP29 SND1 SNRK SNRNP200 SNRNP40 SNRNP70 SNRPA1 SNRPC SNRPD1 SNRPD2 SNRPD3 SNRPE SNW1 SNX1 SNX2 SON SP1 SP2 SPAG5 SPC24 SPCS2 SPDL1 SPEN SPI1 SQSTM1 SRBD1 SRCAP SREK1 SRFBP1 SRP14 SRP54 SRP68 SRP72 SRPRB SRRM1 SRRM2 SRRT SRSF11 SRSF2 SRSF3 SRSF6 SRSF7 SRSF9 SS18 SSB SSBP3 SSR4 SSRP1 STAG1 STAG2 STAM2 STAT1 STAT2 STAT3 STAT6 STAU1 STAU2 STBD1 STEEP1 STIP1 STK10 STK11IP STK38 STRBP STRN STRN4 STT3A STT3B SUB1 SUCLG1 SUGP1 SUGP2 SUGT1 SUPT16H SUPT5H SUPT6H SUPT7L SURF4 SWAP70 SYF2 SYMPK SYNCRIP SYNE3 SYNRG SZT2 TADA3 TAF1 TAF15 TAF2 TAF3 TAF4 TAF4B TAF5 TAF6 TAF6L TAF7 TAF9 TAF9B TAGLN2 TANK TAOK3 TARDBP TASOR TASOR2 TBC1D15 TBC1D2B TBC1D5 TBC1D8 TBCK TBK1 TBL1XR1 TBL2 TBL3 TCERG1 TCF12 TCF20 TCF3 TCHP TCOF1 TCP1 TDP1 TDRD3 TDRD7 TECR TELO2 TERF2 TET2 TET3 TEX10 TEX2 TFAM TFAP4 TFCP2 TFDP1 TFIP11 THADA THOC1 THOC2 THOC7 THRAP3 TIMELESS TIMM44 TIMM50 TIPRL TKT TLE1 TLE3 TLE4 TLK1 TLK2 TLN1 TLR3 TMED5 TMPO TNIP1 TNRC18 TNRC6B TNS3 TOMM22 TONSL TOP1 TOP2A TOP2B TOP3A TOPBP1 TOR1AIP1 TOX4 TP53BP1 TPD52L2 TPR TPX2 TRAF3IP3 TRAP1 TRAPPC9 TRERF1 TRIM13 TRIM22 TRIM24 TRIM25 TRIM28 TRIM33 TRIM36 TRIM37 TRIM56 TRIP11 TRIP12 TRIP4 TRIP6 TRMT1L TRMT6 TRPM7 TRRAP TSC1 TSHZ1 TSHZ3 TSR1 TSSC4 TTC1 TTC14 TTC28 TTC9C TTI1 TTK TTN TUBA1B TUBA4A TUBB TUBB4B TUBGCP2 TUBGCP3 TUFM TXNL1 U2AF2 U2SURP UBA52 UBAP2 UBAP2L UBE3A UBN1 UBN2 UBP1 UBR5 UBTF UBXN1 UBXN7 UCHL5 UHRF1 UHRF2 UIMC1 UNC13D UNC45A UNC93B1 UPF1 UQCRC1 UQCRC2 URB1 URB2 USF1 USP10 USP14 USP15 USP22 USP24 USP34 USP36 USP39 USP48 USP7 UTP14A UTP3 UTRN UTY UVSSA VAPA VAPB VASP VAV1 VCP VCPIP1 VDAC2 VDAC3 VEZF1 VGLL4 VIM VPS11 VPS13A VPS13C VPS16 VPS18 VPS25 VPS33A VPS33B VPS51 VPS72 VRK3 WAC WARS1 WASF2 WBP11 WBP4 WDFY1 WDFY4 WDHD1 WDR18 WDR3 WDR33 WDR36 WDR43 WDR70 WDR75 WIZ WRAP73 WRN WRNIP1 WT1 WTAP WWOX XAB2 XIAP XPC XPO1 XRCC1 XRCC4 XRCC5 XRCC6 XRN1 XRN2 YEATS2 YJU2 YLPM1 YTHDC1 YTHDF2 YTHDF3 YY1 YY1AP1 YY2 ZBED1 ZBED4 ZBTB10 ZBTB11 ZBTB12 ZBTB33 ZBTB34 ZBTB35 ZBTB40 ZBTB44 ZBTB7A ZBTB9 ZC3H11A ZC3H13 ZC3H14 ZC3H15 ZC3H18 ZC3H4 ZC3H7A ZC3HAV1 ZC3HC1 ZCCHC8 ZEB2 ZFP91 ZFPM1 ZFR ZFX ZGPAT ZHX1 ZHX2 ZHX3 ZKSCAN4 ZMIZ1 ZMYM1 ZMYM2 ZMYM3 ZMYM4 ZMYND8 ZNF143 ZNF148 ZNF174 ZNF184 ZNF195 ZNF207 ZNF217 ZNF24 ZNF267 ZNF280C ZNF280D ZNF281 ZNF292 ZNF318 ZNF326 ZNF362 ZNF384 ZNF451 ZNF503 ZNF512 ZNF512B ZNF516 ZNF518A ZNF532 ZNF574 ZNF592 ZNF598 ZNF609 ZNF618 ZNF629 ZNF638 ZNF644 ZNF646 ZNF687 ZNF746 ZNF780A ZNF830 ZRANB2 ZWINT ZYX

Column: NIHMS1788564-supplement-Supplementary_Tables_1-8.xlsx-Supp_Table_7-4-Gene_Symbol_without
Genes (1881): AAAS AAK1 AARS2 AASDH AATF ABCC3 ABCD3 ABCE1 ABCF1 ABCF2 ABI1 ABR ACACA ACACB ACAD9 ACAT1 ACBD3 ACIN1 ACLY ACO2 ACSL4 ACTA1 ACTB ACTL6A ACTN1 ACTR2 ADAR ADNP ADNP2 ADSL AFF4 AFG2B AFG3L2 AHCTF1 AHDC1 AHNAK AHR AIMP2 AIP AK2 AKAP1 AKAP17A AKAP8 AKAP8L AKAP9 AKNA ALDH18A1 ALDH3A2 ALMS1 ALYREF ANAPC1 ANAPC4 ANAPC5 ANKHD1 ANKRD11 ANKRD17 ANLN ANP32E ANXA6 AP2A1 AP2S1 AP3D1 AP3M2 API5 APOBR AQR ARCN1 ARFGAP1 ARFGAP2 ARFGEF1 ARGLU1 ARHGAP11A ARHGAP4 ARHGAP45 ARHGEF1 ARHGEF18 ARHGEF6 ARID1A ARID1B ARID2 ARID3A ARID3B ARID4B ARID5B ARL6IP4 ARNT ARPC2 ASCC3 ASH2L ASPSCR1 ASXL2 ATAD2 ATAD2B ATAD5 ATF1 ATF7 ATF7IP ATG2B ATM ATN1 ATP13A1 ATP1A1 ATP2A2 ATP5F1A ATP5F1B ATP5PB ATP5PD ATP5PO ATR ATRX ATXN1 ATXN2L AVEN BACC1 BAG1 BAG2 BAHCC1 BAP1 BAZ1A BAZ1B BAZ2A BAZ2B BBX BCCIP BCL11A BCL7C BCL9 BCL9L BCLAF1 BCOR BEND3 BICRA BICRAL BIRC6 BLM BMS1 BOD1L1 BOP1 BPTF BRAP BRCA1 BRCA2 BRD2 BRD3 BRD4 BRD7 BRD9 BRIP1 BRIX1 BTAF1 BTK BUB3 BUD13 BUD31 C11orf58 C1orf35 C1orf52 C9orf78 CAAP1 CABIN1 CACTIN CACUL1 CACYBP CAD CALM3 CALR CANX CAPZA1 CAPZB CARD9 CASD1 CBFA2T3 CBFB CBLL1 CBX3 CBX4 CBX8 CCAR1 CCAR2 CCDC174 CCDC22 CCDC43 CCDC70 CCDC77 CCDC93 CCDC97 CCNK CCNL2 CCNT1 CCNT2 CCT2 CCT3 CCT5 CCT6A CCT8 CCZ1 CD2AP CD2BP2 CDC16 CDC23 CDC37 CDC40 CDC5L CDC73 CDCA2 CDCA8 CDK1 CDK12 CDK13 CDK2 CDK2AP1 CDK5RAP2 CDK6 CDK7 CDK8 CDKAL1 CDKN2AIP CDYL CEBPA CEBPD CEBPE CEBPG CEBPZ CENPC CENPT CENPV CEP152 CEP170 CEP192 CEP350 CEP43 CEP63 CEP85 CEPT1 CFAP157 CFDP1 CFL1 CGAS CHAF1A CHAMP1 CHD1 CHD1L CHD3 CHD4 CHD6 CHD7 CHD8 CHD9 CHERP CHMP4B CHMP5 CIAPIN1 CIC CIMIP2C CIP2A CIZ1 CKAP5 CLINT1 CLK3 CLTC CMTR1 CNOT1 CNOT10 CNOT2 CNTRL CNTROB COG3 COIL COMMD8 COMMD9 COPA COPB1 COPB2 COPG1 COPG2 COPS4 COPZ1 COQ8A CORO1A CORO1B CORO1C CORO7 CPNE8 CPSF1 CPSF2 CPSF3 CPSF4 CPSF6 CPSF7 CRACR2A CREB1 CREBBP CRK CRKL CRNKL1 CSDE1 CSE1L CSRP1 CSTF2 CSTF2T CSTF3 CSTPP1 CTBP1 CTBP2 CTCF CTDP1 CTPS1 CTR9 CUL4A CUL4B CUX1 CWC15 CWC22 CWC27 CWF19L1 CWF19L2 CXXC1 CYB5A CYB5B CYLD DAXX DAZAP1 DBN1 DBNL DCAF13 DCAF7 DCP1A DCP1B DCTN1 DCTN2 DCXR DDB1 DDHD1 DDX1 DDX10 DDX17 DDX18 DDX20 DDX21 DDX23 DDX24 DDX31 DDX39A DDX39B DDX3X DDX3Y DDX41 DDX42 DDX46 DDX49 DDX5 DDX50 DDX52 DDX6 DEAF1 DEK DENND3 DENND4A DENND4C DGCR8 DGKZ DHX15 DHX16 DHX29 DHX30 DHX36 DHX37 DHX38 DHX8 DHX9 DIAPH3 DICER1 DIDO1 DIP2A DIP2B DIS3 DKC1 DKK3 DLG1 DMAP1 DNAJA1 DNAJA2 DNAJB1 DNAJC13 DNAJC17 DNAJC8 DNAJC9 DNM2 DNMT1 DNTTIP1 DNTTIP2 DOCK10 DOCK2 DOCK8 DOP1B DOT1L DPF2 DPY30 DR1 DRG1 DROSHA DSN1 DUX5 DVL1 DVL2 DVL3 DYNC1H1 DYNC1I2 DYNC1LI1 DYNLL1 DZIP1L E2F6 ECD ECPAS EDC4 EDF1 EEF1A1 EEF1B2 EEF1D EEF1G EEF2 EFR3A EFTUD2 EHD1 EHMT1 EHMT2 EIF2A EIF2S3 EIF3A EIF3CL EIF3D EIF3E EIF3F EIF3G EIF3H EIF3L EIF3M EIF4A1 EIF4A3 EIF4B EIF4ENIF1 EIF4G1 EIF4G2 EIF4G3 EIF4H EIF5 EIF5A EIF5B ELAC2 ELAVL1 ELF1 ELF2 ELF4 ELMO1 ELOA ELOC ELP3 ELP4 EMD EMG1 EMSY ENO1 ENPP7 EP300 EP400 EPB41 EPB41L3 EPC1 EPC2 EPRS1 EPS15L1 ERC1 ERC2 ERCC2 ERCC5 ERH ERICH1 ESF1 ESRRA ESS2 ESYT1 ESYT2 ETF1 ETFA ETV6 EWSR1 EXOC3 EXOC4 EXOC5 EXOSC10 EYA3 EZR FAAP20 FAF2 FAM193A FAM32A FAM50A FAM76B FAM91A1 FANCI FARSA FARSB FASN FASTKD5 FBL FBRS FBRSL1 FBXO38 FDX2 FDXR FEN1 FES FGD5 FHOD1 FIGNL1 FIP1L1 FIRRM FKBP15 FKBP3 FKBP8 FLI1 FLNA FLNB FLNC FLOT2 FNBP4 FOSL2 FOXJ3 FOXK1 FOXK2 FOXP1 FOXP4 FRG1 FRY FTSJ3 FUBP1 FUBP3 FUS FXR1 G3BP1 GABPA GAK GAPDH GAPVD1 GAREM2 GATAD2A GATAD2B GATD3 GCN1 GEMIN4 GEMIN5 GFI1 GIGYF1 GIGYF2 GIT2 GLE1 GLUD1 GLYR1 GMEB2 GMIP GMPS GNL2 GNL3 GNL3L GOLGA2 GOLGA3 GOLGA5 GOLGA8R GOLGB1 GON4L GORASP2 GPALPP1 GPATCH1 GPATCH11 GPATCH4 GPATCH8 GPKOW GPN1 GPS2 GRB2 GRIPAP1 GRK2 GSE1 GTF2A1 GTF2B GTF2E1 GTF2E2 GTF2F1 GTF2F2 GTF2H1 GTF2I GTF3C1 GTF3C2 GTF3C3 GTF3C4 GTF3C5 GTPBP4 GTSE1 H1-2 H1-4 H1-5 H2AC20 H2AZ2 H2BC18 H2BC21 H3-3A H4C1 HADHA HAP1 HAT1 HAUS2 HAUS4 HAUS6 HAUS8 HCFC1 HCFC2 HCLS1 HDAC1 HDAC2 HDAC3 HDAC4 HDAC5 HDAC9 HDGF HDGFL2 HDHD5 HDLBP HEATR1 HECTD4 HELLS HELZ HERC4 HEXIM1 HGS HHEX HIP1 HIRA HIRIP3 HIVEP1 HIVEP3 HLA-A HLCS HLTF HMG20A HMG20B HMGA1 HMGB1 HMGB2 HMGXB4 HMX3 HNRNPA0 HNRNPA1 HNRNPA2B1 HNRNPA3 HNRNPAB HNRNPC HNRNPD HNRNPDL HNRNPF HNRNPH1 HNRNPH3 HNRNPK HNRNPL HNRNPLL HNRNPM HNRNPR HNRNPU HNRNPUL1 HOMEZ HOXA10 HOXA9 HP1BP3 HSD17B10 HSD17B4 HSF1 HSP90AA1 HSP90AB1 HSP90B1 HSPA1B HSPA8 HSPA9 HSPD1 HSPH1 HTATSF1 HUWE1 IARS2 IBA57 ICE1 ICE2 IDH2 IFI16 IFT20 IFT46 IFT74 IGF2BP1 IGF2BP2 IGF2R IK IKBKB IKZF1 ILF3 ILKAP INCENP ING3 INO80 INO80D INPP5D INPPL1 INTS1 INTS10 INTS12 INTS13 INTS15 INTS3 INTS4 INTS6 INTS9 IRAG2 IRAK3 IRF2 IRF2BP1 IRF2BP2 IRF8 ISY1-RAB43 ITGB2 ITPRID2 IWS1 JMJD1C JUNB JUND KANSL1 KANSL3 KAT8 KCNH1 KDM1A KDM1B KDM2A KDM2B KDM3A KDM3B KDM4B KDM5B KDM5C KDM6A KDM6B KEAP1 KHDC4 KHDRBS1 KHSRP KIAA0753 KIAA0930 KIAA1958 KIF11 KIF18B KIF20B KIF22 KIF23 KIF2C KIF4A KIFC1 KMT2A KMT2B KMT2C KMT2D KNL1 KNOP1 KNTC1 KPNA4 KPNB1 KRABD3 KRI1 KRT1 KRT10 KRT2 KRT78 KRT9 KTN1 L3MBTL2 L3MBTL3 LAMTOR1 LARP1 LARP7 LARS1 LAS1L LASP1 LBR LCOR LCORL LCP1 LDB1 LDHA LEMD3 LENG8 LEO1 LGALS1 LIG1 LIG3 LIMD1 LIN54 LIN9 LMNA LMNB1 LMO7 LONP1 LPXN LRIF1 LRPPRC LRRC59 LSG1 LSM14A LUC7L2 LUC7L3 LUZP1 LYAR LYPLA2 LYST MACF1 MACROH2A1 MAD1L1 MAEA MAFG MAGOH MAK16 MAML1 MAP7D3 MAPRE2 MARF1 MASTL MATR3 MAVS MAX MBD1 MBD2 MBD3 MBD4 MBNL1 MBOAT7 MBTD1 MCCC1 MCCC2 MCM2 MCM3 MCM3AP MCM4 MCM5 MCM6 MCM7 MDC1 MDH2 MDN1 MECP2 MED1 MED12 MED13L MED14 MED15 MED19 MED23 MED24 MED26 MED27 MED4 MED8 MEF2A MEF2C MEF2D MEFV MEIS1 MEPCE METTL14 METTL3 MFAP1 MGA MIA3 MIDEAS MIS12 MIS18BP1 MKI67 MLH1 MLLT1 MLLT10 MLLT6 MMS22L MNAT1 MNT MOB3A MORC2 MORC3 MPG MPHOSPH10 MPHOSPH8 MRE11 MRTFA MRTFB MSANTD2 MSH2 MSH3 MSH6 MSL1 MSL2 MSN MT-CO2 MTA1 MTA2 MTBP MTCH2 MTDH MTHFD1 MTHFD1L MTREX MUC19 MVP MYB MYBBP1A MYBL2 MYCBP2 MYH9 MYL6 MYO18A MYO1F MYO1G MYO9B MYSM1 N4BP1 NACA NACC1 NAIP NAP1L1 NAP1L4 NASP NAT10 NBAS NBN NCAPD2 NCAPD3 NCAPG NCAPG2 NCAPH NCBP2 NCBP3 NCK1 NCKAP5L NCOA1 NCOA2 NCOA3 NCOA5 NCOA6 NCOR1 NCOR2 NDE1 NDUFA10 NDUFA8 NEDD1 NEK9 NELFA NELFB NELFCD NELFE NFATC1 NFATC2IP NFATC3 NFIC NFIL3 NFIX NFRKB NGDN NIFK NIPBL NKRF NKTR NLRP3 NMT1 NOC3L NOC4L NOL10 NOL11 NOL6 NOL8 NOL9 NOLC1 NONO NOP14 NOP2 NOP56 NOP58 NOPCHAP1 NOSIP NPAT NPLOC4 NPM1 NPM3 NR2C1 NR2C2 NR3C1 NRBF2 NRIP1 NSD1 NSD2 NSD3 NSRP1 NSUN2 NUCKS1 NUCLEOLIN NUDC NUDCD1 NUDT16L1 NUDT21 NUFIP2 NUMA1 NUP107 NUP133 NUP153 NUP155 NUP160 NUP205 NUP214 NUP37 NUP50 NUP58 NUP62 NUP88 NUP93 NUP98 NVL NXF1 NXF3 OBI1 OCIAD1 OFD1 OGDH OGT ONECUT2 ORC2 ORC3 OSBPL1A OXNAD1 PA2G4 PABPC1 PABPN1 PACSIN2 PAF1 PALB2 PALM2AKAP2 PAN3 PAPOLA PARN PARP1 PARVG PATL1 PAXBP1 PAXIP1 PBRM1 PBX1 PBX2 PBX3 PC PCBP1 PCBP2 PCCA PCCB PCF11 PCIF1 PCM1 PCMT1 PCNP PCNT PCYT1A PDAP1 PDCD11 PDCD4 PDE12 PDIA3 PDIA6 PDLIM1 PDLIM7 PDS5A PDS5B PDZD8 PELP1 PES1 PEX14 PEX16 PFAS PFKL PGRMC2 PHAX PHB2 PHC3 PHF10 PHF12 PHF14 PHF2 PHF20L1 PHF21A PHF23 PHF3 PHF6 PHF8 PHIP PHRF1 PI4KA PIAS1 PIAS2 PIAS4 PIH1D1 PIK3AP1 PIK3CG PIK3R4 PIKFYVE PINX1 PKM PLAGL2 PLEC PLIN3 PLPBP PLRG1 PML PMS1 PMS2 PNISR PNN POGK POGZ POLA1 POLA2 POLD1 POLD3 POLDIP3 POLH POLK POLR1A POLR2A POLR2B POLR3A POLR3C POM121 POM121C POU2F1 POU2F2 PPA2 PPHLN1 PPIL2 PPIL4 PPIP5K2 PPM1G PPOX PPP1CA PPP1R10 PPP1R12A PPP1R18 PPP2R2A PPP4R3A PPP4R3B PPWD1 PQBP1 PRCC PRDM15 PRDM2 PRDX3 PREB PREX1 PRIM1 PRIM2 PRKAR2A PRKCD PRKDC PRMT2IP PRP4K PRPF18 PRPF19 PRPF3 PRPF31 PRPF4 PRPF40A PRPF6 PRPF8 PRR12 PRRC2A PRRC2C PRSS1 PRSS3 PSIP1 PSMC1 PSMD1 PSMD12 PSMD2 PSMD4 PSMD8 PSME2 PSME3 PSME3IP1 PSPC1 PTBP1 PTK2B PTPN1 PTPN11 PTPN12 PTPN2 PTPN23 PTPN6 PUF60 PUS1 PUS7 PWP2 PYCR1 PYGL QKI QRICH1 QSER1 RAB10 RAB11FIP1 RAB33A RAB3GAP2 RAB44 RACK1 RAD21 RAD50 RAD54B RAD54L2 RAI1 RALY RALYL RAN RANBP2 RANBP3 RANBP9 RANGAP1 RARS1 RASAL3 RASSF5 RAVER1 RB1 RBBP4 RBBP6 RBBP7 RBM10 RBM12 RBM14 RBM15 RBM15B RBM17 RBM19 RBM22 RBM25 RBM26 RBM27 RBM33 RBM39 RBM4 RBM41 RBM5 RBM6 RBMX RBMX2 RBPJ RCC1 RCC2 RCL1 RCOR1 RCOR3 RECQL REPIN1 REPS1 RESF1 RFC1 RFC4 RFX1 RFX5 RFXAP RHEB RHOT2 RIC8A RIF1 RING1 RIPK2 RLF RMI1 RNASEH2A RNASEH2B RNF113A RNF169 RNF2 RNF20 RNF213 RNF214 RNF40 RNGTT RNMT RNPC3 RNPS1 RP9 RPA1 RPAP1 RPAP3 RPL10 RPL11 RPL12 RPL13 RPL14 RPL15 RPL17 RPL18 RPL18A RPL19 RPL21 RPL22 RPL23 RPL23A RPL24 RPL27A RPL29 RPL3 RPL34 RPL38 RPL4 RPL5 RPL6 RPL7A RPL8 RPL9 RPLP0 RPLP2 RPN1 RPN2 RPRD2 RPS10 RPS11 RPS12 RPS14 RPS15A RPS16 RPS2 RPS20 RPS21 RPS23 RPS25 RPS26 RPS27L RPS28 RPS3 RPS3A RPS4X RPS6 RPS6KA1 RPS7 RPS8 RPS9 RPSA RPTOR RRBP1 RREB1 RRP12 RRP15 RSBN1 RSBN1L RSF1 RSL1D1 RSRC2 RTCB RTEL1 RTF1 RTF2 RTN4 RTRAF RUFY1 RUNX1 RUNX2 RUVBL1 RUVBL2 RXRA SACS SAFB SAFB2 SAMD1 SAMD9 SAMHD1 SAP130 SAP30BP SARNP SART1 SART3 SATB1 SATB2 SBNO1 SCAF1 SCAF11 SCAF4 SCAF8 SCAND3 SCFD2 SCML2 SCRIB SCYL2 SDAD1 SDCBP SDE2 SDHA SDHB SEC16A SEC24B SEC24C SEH1L SENP1 SENP6 SERBP1 SET SETD1A SETD1B SETD2 SETD5 SETDB1 SETX SF1 SF3A1 SF3A2 SF3A3 SF3B1 SF3B2 SF3B3 SF3B4 SF3B6 SFPQ SFSWAP SGF29 SGO2 SH2B2 SH3KBP1 SHMT2 SIN3A SIN3B SKA3 SKI SKIL SLAIN2 SLC25A3 SLC25A5 SLC25A6 SLC30A6 SLC3A2 SLC4A1AP SLC75A1 SLK SLMAP SLTM SLU7 SLX4IP SLX9 SMARCA2 SMARCA4 SMARCA5 SMARCAD1 SMARCAL1 SMARCB1 SMARCC1 SMARCC2 SMARCD1 SMARCD2 SMARCE1 SMC1A SMC2 SMC3 SMC4 SMC5 SMCHD1 SMG7 SMG9 SMN1 SMNDC1 SMPD4 SNAP23 SNAP29 SND1 SNRK SNRNP200 SNRNP40 SNRNP70 SNRPA1 SNRPC SNRPD1 SNRPD2 SNRPD3 SNRPE SNU13 SNW1 SNX1 SNX2 SON SP1 SP2 SPAG5 SPART SPC24 SPCS2 SPDL1 SPEN SPI1 SQOR SQSTM1 SRBD1 SRCAP SREK1 SRFBP1 SRP14 SRP54 SRP68 SRP72 SRP9 SRPRA SRPRB SRRM1 SRRM2 SRRT SRSF10 SRSF11 SRSF2 SRSF3 SRSF6 SRSF7 SRSF9 SS18 SSB SSBP3 SSR4 SSRP1 STAG1 STAG2 STAM2 STAT1 STAT2 STAT3 STAT6 STAU1 STAU2 STBD1 STEEP1 STIP1 STK10 STK11IP STK38 STRBP STRN STRN4 STT3A STT3B SUB1 SUCLG1 SUGP1 SUGP2 SUGT1 SUPT16H SUPT20H SUPT5H SUPT6H SUPT7L SURF4 SWAP70 SYF2 SYMPK SYNCRIP SYNE3 SYNRG SZT2 TADA3 TAF1 TAF15 TAF2 TAF3 TAF4 TAF4B TAF5 TAF6 TAF6L TAF7 TAF9 TAF9B TAGLN2 TANGO6 TANK TAOK3 TARDBP TASOR TASOR2 TBC1D15 TBC1D2B TBC1D31 TBC1D5 TBC1D8 TBCK TBK1 TBL1XR1 TBL2 TBL3 TCERG1 TCF12 TCF20 TCF3 TCHP TCOF1 TCP1 TDP1 TDRD3 TDRD7 TECR TELO2 TERF2 TET2 TET3 TEX10 TEX2 TFAM TFAP4 TFCP2 TFDP1 TFIP11 THADA THOC1 THOC2 THOC7 THRAP3 TIMELESS TIMM44 TIMM50 TIPRL TKT TLE1 TLE3 TLE4 TLK1 TLK2 TLN1 TLR3 TMED5 TMPO TNIP1 TNRC18 TNRC6B TNS3 TOMM22 TONSL TOP1 TOP2A TOP2B TOP3A TOPBP1 TOR1AIP1 TOX4 TP53BP1 TPD52L2 TPR TPX2 TRAF3IP3 TRAP1 TRAPPC9 TRERF1 TRIM13 TRIM22 TRIM24 TRIM25 TRIM28 TRIM33 TRIM36 TRIM37 TRIM56 TRIP11 TRIP12 TRIP4 TRIP6 TRIR TRMT1L TRMT6 TRPM7 TRRAP TSC1 TSHZ1 TSHZ3 TSR1 TSSC4 TTC1 TTC14 TTC28 TTC9C TTI1 TTK TTN TUBA1B TUBA4A TUBB TUBB4B TUBGCP2 TUBGCP3 TUFM TXNL1 U2AF2 U2SURP UBA52 UBAP2 UBAP2L UBE3A UBN1 UBN2 UBP1 UBR5 UBTF UBXN1 UBXN7 UCHL5 UHRF1 UHRF2 UIMC1 UNC13D UNC45A UNC93B1 UPF1 UQCRC1 UQCRC2 URB1 URB2 USF1 USP10 USP14 USP15 USP22 USP24 USP34 USP36 USP39 USP48 USP7 UTP14A UTP3 UTRN UTY UVSSA VAPA VAPB VARS1 VASP VAV1 VCP VCPIP1 VDAC2 VDAC3 VEZF1 VGLL4 VIM VPS11 VPS13A VPS13C VPS16 VPS18 VPS25 VPS33A VPS33B VPS51 VPS72 VRK3 WAC WAPL WARS1 WASF2 WASHC4 WASHC5 WBP11 WBP4 WDFY1 WDFY4 WDHD1 WDR18 WDR3 WDR33 WDR36 WDR43 WDR70 WDR75 WIZ WRAP73 WRN WRNIP1 WT1 WTAP WWOX XAB2 XIAP XPC XPO1 XRCC1 XRCC4 XRCC5 XRCC6 XRN1 XRN2 YEATS2 YJU2 YLPM1 YTHDC1 YTHDF2 YTHDF3 YY1 YY1AP1 YY2 ZBED1 ZBED4 ZBTB10 ZBTB11 ZBTB12 ZBTB14 ZBTB21 ZBTB33 ZBTB34 ZBTB35 ZBTB40 ZBTB44 ZBTB7A ZBTB9 ZC3H11A ZC3H13 ZC3H14 ZC3H15 ZC3H18 ZC3H4 ZC3H7A ZC3HAV1 ZC3HC1 ZCCHC8 ZEB2 ZFP91 ZFPM1 ZFR ZFX ZGPAT ZHX1 ZHX2 ZHX3 ZKSCAN4 ZMIZ1 ZMYM1 ZMYM2 ZMYM3 ZMYM4 ZMYND8 ZNF106 ZNF143 ZNF148 ZNF174 ZNF184 ZNF195 ZNF207 ZNF217 ZNF24 ZNF267 ZNF280C ZNF280D ZNF281 ZNF292 ZNF318 ZNF326 ZNF362 ZNF384 ZNF451 ZNF503 ZNF512 ZNF512B ZNF516 ZNF518A ZNF532 ZNF574 ZNF592 ZNF598 ZNF609 ZNF618 ZNF629 ZNF638 ZNF644 ZNF646 ZNF687 ZNF746 ZNF780A ZNF830 ZRANB2 ZWINT ZYX
